Paper: PMC7032216
Source: Rummagene, which extracts columns of genes from supplementary tables. Genes are given as human symbols even where the study used another organism, and not in the table's order.

Column: main.nxml--Formulation_code
Genes (10): ATP5PF, F10, F11, F12, F2, F3, F5, F7, F8, F9
